Source: Rummagene, which extracts columns of genes from supplementary tables. Genes are given as human symbols even where the study used another organism, and not in the table's order.

Genes (11): LRRC37A ARHGAP27 PLEKHM1 ARL17A SPPL2C CTSB GABBR1 FMNL1 LRRC37A2 ATG10 CASP8
Column: supplemental_table_s1_bbae353.docx-0-Gene; supplemental_table_s3_bbae353.docx-0-Gene; supplemental_materials-revised_bbae353.docx-0-Gene; supplemental_materials-revised_bbae353.docx-2-Gene

Genes (13): LRRC37A2 SPPL2C GABBR1 LRRC37A KIZ FMNL1 ARL17A PLEKHM1 ARHGAP27 ATG10 CTSB RPS23 CASP8
Column: supplemental_table_s2_bbae353.docx-0-Gene; supplemental_table_s5_bbae353.docx-0-Gene; supplemental_materials-revised_bbae353.docx-1-Gene; supplemental_materials-revised_bbae353.docx-4-Gene

Genes (10): PLEKHM1 ATG10 ARL17A FMNL1 ARHGAP27 SPPL2C GABBR1 LRRC37A2 CTSB CASP8
Column: supplemental_table_s6_bbae353.docx-0-Gene; supplemental_materials-revised_bbae353.docx-5-Gene

Genes (7): ARHGAP27 FMNL1 ARL17A GABBR1 CASP8 ATG10 CTSB
Column: supplemental_table_s7_bbae353.docx-0-Gene; supplemental_materials-revised_bbae353.docx-6-Gene

Paper: PMC11262832
